Source: Rummagene, which extracts columns of genes from supplementary tables. Genes are given as human symbols even where the study used another organism, and not in the table's order.

Genes (10): F9 F8 F7 F10 F11 F3 F2 F5 ATP5PF F12
Column: dddt-15-2869.nxml--Formula; dddt-15-2869.nxml--Formula_Code
Caption: was based on the highest value of coefficient of determination (R2). Results reported in **Table 4**  Kinetics Study of in vitro Release Data of SB from TabletsR2F1F2F3F4F5F6F7F8F9F10F11F12F13F14F15F16

Paper: PMC8259835
